Gene lists read by software from the paper's tables and supplementary files (Rummagene). Names were converted to human gene symbols, whatever the organism studied; row order is not kept.

Genes (5): ETNK1 CMAS TRIB1 KRAS KDM5A
Column: fonc-09-00556.nxml--Characteristics_Amp_vs_Non-Amp
Caption: genes from 2 locations (12p12.1 and 12p13.33) remained associated with OS in multiple analyses (**Table 1**)  Cox regression analyses for CNAs associated with survivalCMASGOLT1B,GYS2,LDHB,RECQLETNK1IAPP,PYROXD1KRASKDM5ATRIB1

Paper: PMC6691340
